Paper: PMC9542280
Source: Rummagene, which extracts columns of genes from supplementary tables. Genes are given as human symbols even where the study used another organism, and not in the table's order.

Column: KEPI_A_1997404_SM1570.docx-2-Gene
Caption: Supplemental Material  Click here for additional data file
Genes (6): EIF2B5 RIOX2 UCP2 PUF60 CENPF ADGRG6

Column: KEPI_A_1997404_SM1570.docx-3-Gene
Caption: Supplemental Material  Click here for additional data file
Genes (8): GOT1 DLGAP2 TCF4 ATP6V0A4 ZNF552 MALRD1 B3GNT7 ADK

Column: KEPI_A_1997404_SM1570.docx-4-Gene
Caption: Supplemental Material  Click here for additional data file
Genes (5): ELL2 PRTG B3GNT7 SVIL ARSJ
